Paper: PMC8912249 (part 2 of 2)
Gene lists read by software from the paper's tables and supplementary files (Rummagene). Names were converted to human gene symbols, whatever the organism studied; row order is not kept.

Column: pone.0265221.s003.xlsx-Sheet1-Unnamed_2
Caption: PEA15, KANK2, FGD1, NMRK1, PLCB1, SEMA4G, ADARB1, UPF3A, CSTB, COL3A1, CD99, ETV3 and FJX1 (**S1 Table**)  Differentially expressed genes.(XLSX)  Click here for additional data file
Genes (665): A4GALT, ABI2, ACACA, ACBD3, ACBD5, ACKR3, ADA2, ADAM12, ADAMTSL1, ADARB1, ADGRA2, ADGRL2, ADIPOR1, ADSS1, ADSS2, AGO3, AHI1, ALDH1A2, ALDH1A3, ALG6, ALPP, AMER1, ANAPC1, ANKDD1A, ANKRD22, ANKRD44, ANKS3, ANO2, APOBEC3F, APOM, APP, ARF6, ARFGAP1, ARL3, ARMCX5, ARNT, ARPC1B, ARPC3, ARPC5, ARRDC4, ASB7, ASNS, ATG16L1, ATXN3, BACE2, BCAT1, BCL9L, BGN, BID, BLMH, BLOC1S6, BMP2K, BNC1, BORA, BPGM, BRSK1, C11orf87, C12orf76, C19orf25, C1S, C1orf162, C2orf92, C3orf18, C6orf62, C8orf58, CACYBP, CAMK1, CAPG, CARD8, CARS1, CASP4, CATSPER2, CBFA2T2, CC2D1B, CCBE1, CCDC117, CCDC125, CCDC127, CCDC6, CCDC71, CCNK, CCS, CD109, CD302, CD9, CD99, CDC23, CDC37L1, CDC42EP3, CDC7, CDH13, CDKN2AIP, CFAP36, CFAP74, CFL2, CFLAR, CHPT1, CIB2, CIP2A, CLCF1, CLMP, CLOCK, CLTCL1, CNIH1, CNPPD1, COA8, COG4, COG5, COG7, COL1A1, COL3A1, COL6A3, COMTD1, COPRS, CRCP, CREB1, CREM, CROT, CSAD, CSDE1, CSGALNACT2, CSTB, CTDSPL2, CTR9, CTSK, CTSO, CXCL6, CYB561A3, CYB5R2, CYP26B1, CYSTM1, DCP1A, DCUN1D5, DDX11, DDX24, DDX6, DDX60L, DEPDC7, DHRS3, DHRS4L2, DHRS7, DHX36, DIDO1, DIPK2A, DLST, DNAH6, DNAJC28, DNASE1L1, DOK5, DONSON, DPY19L4, DPYSL3, DPYSL4, DSEL, DTWD2, DUSP19, DVL2, DYNC1I2, DYNC2LI1, E2F5, EBF3, EBPL, ECSIT, EGR2, EID1, EIF2S3, EIF4E2, EIF4EBP3, ELF1, ELOVL5, ELP2, EMC10, EMX2, ENOSF1, ENTPD5, EPG5, EPHA2, EPHA3, ERCC2, ETV3, EVI2A, EYA2, F2RL1, F2RL2, FAAP100, FABP3, FAM133B, FAM162B, FAM169A, FAM180A, FAM20B, FAM241A, FANCB, FARP2, FASN, FBLN5, FBXO4, FBXO45, FDFT1, FEZ1, FGD1, FIP1L1, FJX1, FKBP5, FKBP8, FLG, FMC1, FMOD, FNBP4, FUBP3, G3BP2, GABPB2, GAD1, GALK1, GBA2, GDF11, GGACT, GGH, GK, GLMN, GLYR1, GMEB1, GNPNAT1, GNRH1, GOLGA1, GOLPH3, GPATCH2, GRAMD4, GRIPAP1, GSDMA, GTF2IRD2B, GTF3C5, H1-2, H4C3, H6PD, HCFC2, HDGF, HDGFL2, HEATR1, HEBP2, HINT2, HINT3, HLA-DMA, HLA-DRA, HMGCR, HNRNPA3, HOXB2, HOXB5, HOXB6, HOXC4, HS1BP3, HSPA5, HYCC1, HYCC2, HYI, HYKK, HYLS1, ICA1, IFFO1, IFI35, IFIH1, IFITM1, IFT22, IGF2R, IGFLR1, IL6ST, INHBB, INO80, INTS10, INTS14, ISLR, ITGA2, ITPRID2, JAGN1, JUN, KANK2, KBTBD2, KBTBD7, KDM4B, KEAP1, KIAA0408, KLHDC8B, KLHL20, KLHL26, KNOP1, KPNA3, KRTAP1-5, KTI12, LAMA4, LAMC1, LENG1, LEO1, LEP, LGALS9B, LIFR, LIN7B, LIPT1, LITAF, LLGL1, LMNB1, LMOD3, LOXL1, LPAR6, LPCAT2, LPIN1, LRRC1, LRRC2, LRRC23, LRRC28, LRRC49, LRRC58, LRRC8A, LRRFIP1, LRRN3, LRRN4CL, LRTOMT, LTBP4, LXN, LYSMD3, MAGED4, MAP1S, MAP3K14, MAPK13, MARCKS, MAT2A, MAU2, MBD4, MCHR2, MED15, MEF2D, MEGF9, MEIS2, MEIS3, MEST, MFAP4, MIB1, MIX23, MMP2, MMS22L, MMUT, MOSMO, MPHOSPH6, MRPL18, MRPL28, MRPL58, MRS2, MRTFB, MSC, MSX2, MTFMT, MTMR4, MXRA7, MYC, MYO3B, N4BP1, NCR3LG1, NCSTN, NDRG3, NDUFA10, NDUFS1, NDUFS5, NEDD4L, NFIB, NFKBIZ, NFXL1, NINL, NKAPD1, NLGN4X, NLN, NMRK1, NOC2L, NOP14, NOTCH2NLA, NPIPB4, NRAS, NRXN2, NSUN4, NUP155, NUP160, NXPE3, ORC2, OS9, OXCT2, P3H4, PACS2, PACSIN2, PAFAH2, PAPSS1, PARP12, PARP6, PARP9, PARPBP, PCDHB9, PCGF6, PCOLCE, PCOLCE2, PCSK7, PCTP, PDCD4, PDCL3, PDE4B, PDE7B, PDGFRA, PDGFRL, PDK2, PEA15, PEBP1, PEDS1-UBE2V1, PENK, PFDN6, PFN2, PFN4, PGBD1, PGGT1B, PHAF1, PHB2, PHF20L1, PHGDH, PIGN, PIH1D1, PIK3CB, PIM3, PINX1, PIR, PKNOX1, PLA2G4A, PLA2G4C, PLCB1, PMAIP1, PMS2, POC1B, POFUT4, POGLUT2, POP4, PPM1A, PPM1K, PPP1CC, PPP2CB, PPP2R5E, PPP4R3A, PPT1, PRKCI, PRKD3, PRKRIP1, PRMT2, PRMT6, PRPH2, PRRX1, PRRX2, PRSS3, PTEN, PTGR3, PTGS1, PTK2B, PTTG1IP, PURG, PWWP2B, R3HDM1, RAB17, RAB6A, RAB7A, RABL2A, RANGRF, RAP1B, RAP2C, RASA1, RBIS, RBM12, RBM17, RBM33, RBM5, RCAN2, RCC2, RETREG2, RFK, RHOBTB1, RHOT1, RHOT2, RINT1, RIOK3, RNF10, RNF103, RNF112, RNF146, RNF170, RNF216, RNF44, RNFT1, RPS6KB2, RRP15, RSPH4A, RSRC1, RTL10, RUNX3, RUVBL1, RWDD2A, RYBP, RYK, S100A4, SAP18, SBDS, SC5D, SCLT1, SCNM1, SCO2, SDHC, SEC13, SEC22B, SEMA4G, SENP3, SETD4, SETD9, SF3A2, SFXN1, SGTA, SHISA4, SLC2A10, SLC31A2, SLC39A7, SLC41A2, SLC49A3, SLC6A8, SLC71A2, SLC7A6OS, SLIT3, SLU7, SNAPC1, SNAPC2, SNX14, SORBS2, SPA17, SPAG16, SPG21, SPHK1, SRBD1, SRPK2, SRPX2, SRSF3, STC2, STEAP1B, STK26, SURF6, SYMPK, TAF5, TANC2, TANK, TAP2, TAX1BP1, TBC1D17, TBC1D19, TBC1D25, TBC1D2B, TBC1D32, TBCB, TCAF1, TCF20, TDRD1, TEFM, TEN1, TENT4B, TFB2M, THAP6, THNSL2, THOC3, TIAM2, TIMM22, TKT, TLK2, TMED2, TMED7, TMEM100, TMEM117, TMEM131, TMEM150A, TMEM17, TMEM191B, TMEM209, TMEM260, TMEM33, TMEM39A, TMEM80, TMEM9B, TOB1, TOR3A, TRAFD1, TRIM13, TRIM35, TRIM59, TRIO, TRIP4, TRMT61B, TRUB1, TSC22D3, TSFM, TSNAX, TSPAN12, TUSC1, TYMP, TYRO3, TYW1, UBA3, UBA6, UBALD2, UBE2E1, UBE2E2, UBE2F, UBP1, UBR3, UGCG, UGP2, ULBP2, ULK2, UNC13B, UPF3A, UPK3BL1, USP10, USP36, UTP14C, UTP15, VPS25, VRK2, VTI1B, VWCE, WARS1, WDR47, WHR1, WIPI1, WRAP53, WTAP, XPO7, XRCC2, YAF2, YIF1B, ZBED8L, ZC3H12B, ZC3H7A, ZC3H8, ZDHHC3, ZDHHC6, ZFAND2B, ZFP36, ZFPM2, ZFYVE26, ZHX3, ZIK1, ZMYND8, ZNF121, ZNF14, ZNF205, ZNF213, ZNF23, ZNF263, ZNF268, ZNF280D, ZNF286A, ZNF320, ZNF395, ZNF432, ZNF490, ZNF543, ZNF652, ZNF706, ZNF773, ZNF786, ZNF880

Column: pone.0265221.s003.xlsx-Sheet1-Unnamed_3
Caption: PEA15, KANK2, FGD1, NMRK1, PLCB1, SEMA4G, ADARB1, UPF3A, CSTB, COL3A1, CD99, ETV3 and FJX1 (**S1 Table**)  Differentially expressed genes.(XLSX)  Click here for additional data file
Genes (144): ADARB1, ADRA2A, AHNAK, AKT1, ANXA10, AP2M1, ARL6IP4, ATG9A, ATP9A, CCNJL, CD99, CDCP1, CDK5RAP2, CDKN2B, CEP70, CIB2, CLTB, COL3A1, COMT, CORO2B, CRIP2, CSTB, CSTF3, CTDSP1, CTNNAL1, CYB561, DACT1, DAG1, DCAF4, DDAH2, DDX18, DHX34, DMWD, DNAJB1, DSCAM, DYNLL1, EHBP1L1, EIF3E, ELL2, EPHB4, EPN1, ERCC3, ETV3, EXOC2, EXTL2, F10, FBXO7, FGD1, FGL2, FJX1, FOXJ2, FXR2, GAS6, GNB2, GRN, HDAC7, HIF1AN, HNRNPU, HSPB1, IGFBP7, IKZF3, INF2, KANK2, KIF3C, LAMB2, LAP3, LPCAT1, LRP10, LXN, MAPK8IP3, MED31, MFGE8, MGAT4B, MRPL22, MRPS18C, MSN, MTM1, NDRG1, NEFM, NIP7, NMRK1, NTM, NUCB1, NUDT11, P4HB, PARP16, PARVA, PCGF2, PDLIM2, PEA15, PHLDA1, PIEZO1, PIK3R2, PKP1, PLCB1, PLXNA3, PNPLA6, PPM1G, PPP1R13L, PRMT1, PRSS12, PSD3, PSG6, PTGES, PXDC1, RAB8B, RBM42, RBM4B, RBP1, RPL29, RRP1, RXRA, S100A13, SEMA4G, SFPQ, SLC25A6, SNN, SNRNP35, SNTA1, SNX19, SPARC, STX4, SUN2, SVEP1, TBCA, TESK1, TLE5, TLN1, TPMT, TRIM52, TUBA1B, UCKL1, UPF3A, USP4, VAMP2, WDR55, YEATS2, ZBTB25, ZMYM3, ZNF146, ZNF175, ZNF334, ZNF549, ZNF91

Column: pone.0265221.s003.xlsx-Sheet1-Unnamed_4
Caption: PEA15, KANK2, FGD1, NMRK1, PLCB1, SEMA4G, ADARB1, UPF3A, CSTB, COL3A1, CD99, ETV3 and FJX1 (**S1 Table**)  Differentially expressed genes.(XLSX)  Click here for additional data file
Genes (53): ADARB1, ADGRA2, ARPC1B, ARPC3, ATXN3, BCAT1, CARD8, CCDC71, CD99, CIB2, COL3A1, CSTB, DDX6, DHRS3, EIF4E2, ELF1, ETV3, FAM20B, FGD1, FJX1, GPATCH2, IFI35, IFT22, INHBB, KANK2, LLGL1, LRRN3, LXN, MEIS2, MRTFB, NINL, NMRK1, OXCT2, PDK2, PEA15, PHAF1, PIH1D1, PLCB1, PPP4R3A, RHOBTB1, RNF10, SEMA4G, SYMPK, TCF20, TLK2, TMEM33, TSFM, UPF3A, USP36, ZDHHC3, ZDHHC6, ZMYND8, ZNF286A

Column: pone.0265221.s003.xlsx-Sheet1-Unnamed_5; pone.0265221.s010.xlsx-S9_Table-S10_Table_TF-miRNA_coregulatory_network_details
Caption: PEA15, KANK2, FGD1, NMRK1, PLCB1, SEMA4G, ADARB1, UPF3A, CSTB, COL3A1, CD99, ETV3 and FJX1 (**S1 Table**)  Differentially expressed genes.(XLSX)  Click here for additional data file
Genes (15): ADARB1, CD99, CIB2, COL3A1, CSTB, ETV3, FGD1, FJX1, KANK2, LXN, NMRK1, PEA15, PLCB1, SEMA4G, UPF3A

Column: pone.0265221.s005.xlsx-Sheet1-Unnamed_6
Caption: KEGG enrichment analysis details.(XLSX)  Click here for additional data file
Genes (7): CD99, COL3A1, FGD1, NMRK1, PLCB1, SEMA4G, UPF3A
